Paper: PMC12766183
Gene lists read by software from the paper's tables and supplementary files (Rummagene). Names were converted to human gene symbols, whatever the organism studied; row order is not kept.

Column: mmc1.docx-2-Risk_factor_units
Genes (17): CRYBB2, ADGRG2, IL6, EDA2R, EGFR, ADAMTS13, GDF15, CCL7, BCAN, PRSS8, WFDC2, MMP12, SEPTIN8, LRRN1, HAVCR1, NEFL, CXCL17
